Paper: PMC10579901
Source: Rummagene, which extracts columns of genes from supplementary tables. Genes are given as human symbols even where the study used another organism, and not in the table's order.

Column: Table_1.docx-0-Gene
Caption: their mRNA expression levels in 11 samples. Primers designed and applied were illustrated in **Supplementary Table 1**  Click here for additional data file
Genes (7): ATAD5, GAPDH, NOX3, PRKDC, TBX20, UBR3, ZNF669
